Source: Rummagene, which extracts columns of genes from supplementary tables. Genes are given as human symbols even where the study used another organism, and not in the table's order.

Genes (5): CD44, ITGB1, PECAM1, PTPRC, THY1
Column: main.nxml--Target
Caption: were suspended in 100 μL of PBS containing 10 μg/mL of each specific antibody (**Table 2**)  Fluorescein isothiocyanate (FITC) – conjugated antibodies used for flow cytometryCD11bCD29CD31CD44CD45CD90

Paper: PMC6134897
